Source: Rummagene, which extracts columns of genes from supplementary tables. Genes are given as human symbols even where the study used another organism, and not in the table's order.

Genes (335): ACYP1 AIF1 AKAP12 ALDOA ALDOC ALOX5AP ALYREF ANP32B ANXA1 ANXA2R APBB1IP ARHGAP11A ARL4C ARL6IP1 ASF1B ASPM ATAD2 ATAD5 ATF3 AURKA AURKB BCL11B BIRC5 BST2 BUB1 BUB3 C12orf75 CALM2 CALM3 CARHSP1 CBX5 CCDC34 CCL4 CCL4L1 CCL5 CCNA2 CCNB1 CCNB2 CD3D CD3E CD3G CD69 CD7 CD81 CD99 CDC20 CDCA3 CDCA5 CDCA8 CDK1 CDKN1B CDKN3 CDT1 CEBPD CEMIP2 CENPA CENPE CENPF CENPH CENPK CENPM CENPN CENPU CENPW CEP55 CHEK1 CHI3L2 CIP2A CKAP2 CKAP2L CKS1B CKS2 CLEC2B CLIC3 CLSPN CNOT6L CR2 CREM CRIP1 CSF1 CXCL8 CXCR4 CYTIP DDIT4 DDX39A DEPDC1 DHFR DIAPH3 DLGAP5 DNAJB11 DNAJC9 DNMT1 DTYMK DUSP11 DUT EML4 EMP3 ENO1 ERC2 ERH ESCO2 ETS1 EVL EZH2 FABP5 FAM111A FANCI FBXO5 FEN1 FGR FOS FOSB FOSL2 FTH1 FUS FXYD5 G3BP2 GIMAP7 GINS2 GLIPR1 GMNN GPR146 GPR171 GPR183 GTSE1 GZMM H1-2 H1-3 H1-4 H1-5 H2AC11 H2AC14 H2AC16 H2AC17 H2AX H2AZ1 H2AZ2 H3C2 H3C4 H4C3 HBA2 HBG1 HCST HDLBP HELLS HILPDA HIRIP3 HJURP HMGA1 HMGB1 HMGB2 HMGB3 HMGN2 HMMR HNRNPA2B1 HNRNPAB HOXB2 HPN HSP90AA1 HSPA1A HSPA6 HSPB1 HSPH1 IDH2 IER5 IFITM1 IGFBP2 IKZF3 IL2 IL32 ILF2 ITGB7 JPT1 JUN JUNB KIF11 KIF14 KIF15 KIF20B KIF22 KIF23 KIF2C KIFC1 KLF2 KLF6 KLRB1 KNL1 KPNA2 KRT81 LAPTM5 LAYN LBR LCK LDHA LGALS1 LIG1 LMNA LMNB1 LSM4 LSM5 LSP1 LST1 LTB MAD2L1 MAN1A1 MAP3K8 MCL1 MCM3 MCM4 MCM5 MCM7 MGAT4A MKI67 MND1 MOB2 MYBL2 MZT1 NASP NCAPD2 NCAPD3 NCAPG NCR3 NDC80 NFE2L2 NKG7 NR4A2 NR4A3 NUCB2 NUCKS1 NUDT1 NUF2 NUSAP1 ORC6 OXNAD1 PA2G4 PCLAF PCNA PDCD4 PDE4D PEG10 PERP PGK1 PHF19 PHLDA1 PIP4K2A PLAC8 PLIN2 PLK1 PRC1 PRKDC PRR11 PTGS2 PTMA PTPRC PTTG1 PYHIN1 RAD21 RAD51AP1 RAN RANBP1 RASD1 RBL2 REL RGCC RGS1 RGS2 RHOB RNASEH2A RPA3 RRM1 RRM2 RUNX3 S100B SAMSN1 SCN1B SDCBP SEC14L1 SGO1 SGO2 SH3BP5 SIK1 SKA2 SKAP1 SLA SLC25A5 SLC40A1 SMC1A SMC2 SMC3 SMC4 SMS SNRPD1 SOST SPC25 SRGN STK17A STMN1 SYNE2 SYTL2 TACC3 TIPARP TK1 TMEM106C TMPO TMSB4X TNFAIP3 TNFRSF1B TNFSF13B TOB1 TOP2A TPX2 TSC22D1 TSPO TTN TUBA1B TUBA1C TUBB TUBB4B TXNIP TYMS UBC UBE2C UBE2S UBE2T UHRF1 USP1 VAMP5 VIM VRK1 WIPF1 XCL1 XCL2 ZFP36L2 ZNF331 ZWINT
Column: 41422_2021_529_MOESM15_ESM.xlsx-DEGs_ILC3_subclusters-Supplementary_Table_5_Cell_information_and_DEGs_of_the_sub-clusters_of_Group_3_ILCs
Caption: expressed in all ILC1 sub-populations, suggestive of their identities (Fig. 4b; Supplementary information, Table S**5**)  Supplementary information, Table. S5

Genes (343): ACYP1 AIF1 AKAP12 ALDOA ALDOC ALOX5AP ALYREF ANP32B ANXA1 ANXA2R APBB1IP ARHGAP11A ARL4C ARL6IP1 ASF1B ASPM ATAD2 ATAD5 ATF3 AURKA AURKB BCL11B BIRC5 BST2 BUB1 BUB3 C12orf75 CALM2 CALM3 CARHSP1 CAST CBX5 CCDC34 CCL4 CCL4L1 CCL5 CCNA2 CCNB1 CCNB2 CD2 CD3D CD3E CD3G CD69 CD7 CD81 CD99 CDC20 CDCA3 CDCA5 CDCA8 CDK1 CDKN1B CDKN3 CDT1 CEBPD CEMIP2 CENPA CENPE CENPF CENPH CENPK CENPM CENPN CENPU CENPW CEP55 CHEK1 CHI3L2 CIP2A CKAP2 CKAP2L CKS1B CKS2 CLEC2B CLIC3 CLSPN CNOT6L CREM CRIP1 CSF1 CXCL8 CXCR4 CYTIP DDIT4 DDX39A DEPDC1 DHFR DIAPH3 DLGAP5 DNAJB1 DNAJC9 DNMT1 DTYMK DUSP1 DUT EML4 EMP3 ENO1 ERH ESCO2 ETS1 EVL EZH2 FABP5 FAM111A FANCI FBXO5 FEN1 FGR FOS FOSB FOSL2 FTH1 FUS FXYD5 G3BP2 GIMAP7 GINS2 GLIPR1 GMNN GPR146 GPR171 GPR183 GSTP1 GTSE1 GZMM H1-2 H1-3 H1-4 H1-5 H2AC11 H2AC14 H2AC16 H2AC17 H2AX H2AZ1 H2AZ2 H3C2 H3C4 H4C3 HBA2 HBG1 HCST HDLBP HELLS HILPDA HIRIP3 HJURP HMGA1 HMGB1 HMGB2 HMGB3 HMGN2 HMMR HNRNPA2B1 HNRNPAB HOXB2 HPN HSP90AA1 HSPA1A HSPA1B HSPA6 HSPB1 HSPH1 IDH2 IER5 IFITM1 IFITM2 IGFBP2 IKZF3 IL2 IL32 ILF2 ITGB7 JPT1 JUN JUNB KIF11 KIF14 KIF15 KIF20B KIF22 KIF23 KIF2C KIFC1 KLF2 KLF6 KLRB1 KNL1 KPNA2 KRT81 LAPTM5 LAYN LBR LCK LDHA LGALS1 LIG1 LMNA LMNB1 LSM4 LSM5 LSP1 LST1 LTB MAD2L1 MAN1A1 MAP3K8 MCL1 MCM3 MCM4 MCM5 MCM7 MGAT4A MKI67 MND1 MOB2 MYBL2 MZT1 NASP NCAPD2 NCAPD3 NCAPG NCR3 NDC80 NFE2L2 NKG7 NR4A2 NR4A3 NUCB2 NUCKS1 NUDT1 NUF2 NUSAP1 ORC6 OXNAD1 PA2G4 PCLAF PCNA PDCD4 PDE4D PEG10 PERP PGK1 PHF19 PHLDA1 PIP4K2A PLAC8 PLIN2 PLK1 PRC1 PRKDC PRR11 PTGS2 PTMA PTPRC PTTG1 PYHIN1 RAD21 RAD51AP1 RAN RANBP1 RASD1 RBL2 REL RGCC RGS1 RGS2 RHOB RNASEH2A RORA RPA3 RRM1 RRM2 RUNX3 S100A10 S100A6 S100B SAMSN1 SCN1B SDCBP SEC14L1 SGO1 SGO2 SH3BP5 SIK1 SKA2 SKAP1 SLA SLC25A5 SLC2A3 SLC40A1 SMC1A SMC2 SMC3 SMC4 SMS SNRPD1 SOST SPC25 SRGN STK17A STMN1 SYNE2 SYTL2 TACC3 TIPARP TK1 TMEM106C TMPO TMSB4X TNFAIP3 TNFRSF1B TNFSF13B TOB1 TOP2A TPX2 TSC22D1 TSPO TTN TUBA1B TUBA1C TUBB TUBB4B TXNIP TYMS UBC UBE2C UBE2S UBE2T UHRF1 USP1 VAMP5 VIM VRK1 WIPF1 XCL1 XCL2 ZFAND2A ZFP36L2 ZNF331 ZWINT
Column: 41422_2021_529_MOESM15_ESM.xlsx-DEGs_ILC3_subclusters-Unnamed_7
Caption: expressed in all ILC1 sub-populations, suggestive of their identities (Fig. 4b; Supplementary information, Table S**5**)  Supplementary information, Table. S5

Genes (823): A1BG ABCG2 ABHD17A ADGRE5 AEBP1 AFF3 AHNAK AHR AKAP12 AKR1A1 ALDH1A1 ALDH2 ALDOC ALOX5AP ALYREF ANGPT1 ANP32B ANP32E ANXA1 AOAH AP1S2 APEX1 APLP2 APMAP APOBEC3G AQP3 ARHGAP10 ARHGAP11A ARID3A ARL4A ARL5A ARPC5 ARPC5L ARPP21 ATAD2 ATAD5 ATP5F1B ATP5MC1 ATP5MF ATP5MJ ATP5MK ATP6V0C B2M B3GNT2 B4GALT1 BAHCC1 BAMBI BANF1 BANK1 BATF BCAS1 BEX3 BHLHE40 BIRC3 BIRC5 BRCA2 BRD2 BRI3 BST2 BTG1 BTK BTN3A2 BUB1 BUB1B BZW2 C1QTNF3 C1QTNF4 C1orf162 C1orf21 C21orf58 CA2 CACYBP CALHM6 CALM1 CAMTA1 CARD16 CASP4 CAVIN2 CBX1 CBX3 CBX5 CCDC186 CCDC34 CCDC57 CCL20 CCL3 CCL4 CCL4L1 CCL4L2 CCL5 CCN2 CCNB1IP1 CCND2 CCNG1 CCNG2 CCR6 CCSAP CCT5 CD160 CD164 CD1B CD1E CD200 CD24 CD33 CD36 CD52 CD68 CD69 CD79B CD84 CD8A CD96 CDC42SE1 CDCA3 CDCA7 CDCA7L CDK2AP1 CDK4 CDKN2D CDKN3 CEBPD CEMIP2 CFAP68 CFH CFLAR CHCHD10 CIB2 CITED2 CKAP2 CKLF CKS1B CKS2 CLEC12A CLEC2B CLEC3B CLEC4C CLIC3 CLK1 CMBL CMC1 CMPK2 CMTM7 CNOT6L CNTRL COBLL1 COL4A4 COMT CORO1A CORO1C COTL1 COX7A2 COX7C COXFA4 CPNE3 CRTAM CSF2 CSF2RA CST7 CSTB CTSB CTSC CTSH CTSS CTSW CXCL8 CXCR4 CYBA CYGB CYRIB CYTH4 CYTL1 DAB2 DAPP1 DCAF11 DCK DCTPP1 DCXR DDIT3 DDIT4 DDX39A DEFA6 DENND2D DEPDC1 DERL3 DHFR DHRS4 DIPK1B DLK1 DNAJA1 DNAJB1 DNAJB6 DNASE1L3 DNMT1 DNMT3B DOK2 DPYSL2 DSTN DTYMK DUSP2 DUSP4 DUSP5 DUSP6 EAF2 EBF1 EBPL EEF1B2 EFHD2 EGFL7 EID1 EIF1AY EIF2AK4 EIF3A EIF3E EIF4EBP1 EMID1 EMP3 ENPP1 EOMES ERH ESD ETS1 ETV6 EVA1B EVI2B EXD3 EZH2 EZR FAM107B FASLG FASN FBXO5 FBXW7 FCER1G FCGR3A FCMR FERMT2 FKBP11 FKBP1A FKBP2 FKBP3 FOSB FTL FURIN FUS FXYD5 FYB1 FYN GADD45B GADD45G GALNT7 GAS6 GATA2 GATA3 GBP4 GCA GDE1 GFRA2 GIMAP1 GIMAP4 GIMAP7 GINS2 GLIPR1 GLRX GLRX5 GMNN GNAI1 GNG2 GNLY GPR65 GRN GSTO1 GTSE1 GYPC GZMA GZMB GZMH GZMK GZMM H1-0 H1-1 H1-4 H2AC12 H2AC14 H2AC16 H2BC12 H3-3B HAUS1 HAVCR2 HBA2 HBEGF HCST HDDC2 HELLS HERPUD1 HES4 HHEX HILPDA HIVEP3 HLA-A HLA-B HLA-C HLA-DMB HLA-DRB5 HLA-E HLA-F HLF HLX HMGA2 HMGB3 HMGN5 HNRNPA1 HNRNPA2B1 HNRNPAB HNRNPD HNRNPM HNRNPR HOPX HOXA10 HOXB2 HPF1 HPGD HPGDS HPN HS3ST1 HSP90AA1 HSP90AB1 HSP90B1 HSPA1A HSPA1B HSPA6 HSPB1 HSPE1 HSPH1 HUNK ID1 ID3 IDH3A IER2 IER3 IER5 IFI16 IFITM1 IFITM2 IFITM3 IFNG IFNGR1 IFTAP IGF2BP1 IGFBP2 IGFBP4 IGFBP7 IGFLR1 IKZF3 IL18R1 IL18RAP IL1B IL1R1 IL2RB IL32 IL33R IL4I1 IL7R ILF2 IMPDH2 IRF1 IRF7 ISG20 ISOC1 ITGB1 ITGB2 ITM2A ITPR2 JAG1 JAK1 JAM3 JAML JMJD6 JMY JPT1 JUN JUND KCNE5 KCNK17 KIF14 KIF15 KIF17 KIF5B KIT KLRC1 KLRC2 KLRC3 KLRD1 KLRF1 KLRG1 KNL1 KRT81 KRT86 LAIR2 LAMP5 LAPTM4B LAT LBH LBR LEPROT LGALS9 LILRA4 LILRB4 LIMD2 LITAF LMO2 LSM5 LSM7 LST1 LTA LTB LTC4S LUC7L3 LY6E LYL1 LYST MACROH2A1 MAF MAFF MAGED2 MAL MAP1A MAP3K8 MAPK1 MAPKAPK2 MATK MBOAT2 MCL1 MCM4 MCM7 MDFIC MDK MECOM MEST METRNL MGST1 MIB2 MLLT11 MLLT3 MMRN1 MND1 MOB2 MPEG1 MPG MPO MPP1 MRPL10 MRPL57 MT-ND3 MT-ND4 MT-ND5 MT2A MTF2 MYBL1 MYC MYCBP2 MYCN MYL12A N4BP2 NAA38 NASP NCAM1 NCOA7 NCOR2 NDUFA13 NDUFB3 NDUFS5 NDUFS6 NEK6 NENF NFE2 NFIL3 NFKB1 NFKBIA NFKBIZ NHP2 NIBAN1 NINJ1 NKG7 NONO NOP56 NOPCHAP1 NOTCH1 NPC2 NPR3 NPTX2 NR1D1 NR4A2 NRARP NRIP1 NSD2 NUCLEOLIN NUDT12 NUDT5 NUF2 OAZ1 ODC1 OFD1 OPN3 OSBPL3 OTULIN OXNAD1 P4HA1 PA2G4 PAG1 PAICS PAK2 PALLD PARP1 PARP8 PAX5 PCBD1 PCGF5 PCLAF PCNA PDE4D PEBP1 PEG10 PFN1 PHACTR2 PHGDH PHLDA1 PIK3R1 PIP4K2A PITPNC1 PKM PLAAT4 PLEK PLK1 PLPP1 PMAIP1 PMEPA1 PNISR PNMT PNRC1 POMP PPA1 PPIA PPIB PPP1R14A PPP1R14B PPP1R15A PPP1R9A PRDX1 PRDX2 PREX1 PRF1 PRKCB PRKDC PRL PRNP PRPS2 PRR11 PRR5 PRSS1 PSMA3 PSMB8 PSMB9 PSME2 PTGDR2 PTGS2 PTP4A2 PTPN2 PTPRC PTPRCAP PTPRE PTPRS PVRIG PYCARD PYHIN1 RAB13 RAB18 RAB31 RABGAP1L RAG1 RAG2 RAMP1 RAN RANBP1 RAPGEF5 RASD1 RASGRP1 RASGRP2 RBBP4 RBM24 RBMX RBPJ RBX1 RCAN1 RCSD1 REEP3 REL RETREG1 RGCC RGL4 RGS1 RGS10 RGS2 RHOC RHOH RIPOR2 RNF213 RORC RPA3 RPL10A RPL12 RPL14 RPL18A RPL22L1 RPL23 RPL26 RPL29 RPL3 RPL32 RPL38 RPL7 RPL7A RPL9 RPS14 RPS18 RPS2 RPS23 RPS25 RPS26 RPS3 RPS3A RPS4Y1 RPS6 RPS6KA4 RPS9 RRM1 RUNX1 S100A10 S100A11 S100A13 S100A4 S100A6 S100B S100P S1PR4 SAMD3 SAMHD1 SAMSN1 SCML4 SCN1B SCPEP1 SEC11A SEC61B SEL1L3 SERBP1 SERPINB1 SERPINB6 SERPINF1 SERPING1 SERTAD1 SET SFMBT2 SFPQ SGO2 SH2D1A SH2D2A SH3BGRL3 SIT1 SIVA1 SKA2 SKAP2 SLA SLA2 SLC15A4 SLC16A3 SLC29A1 SLC2A5 SLC39A3 SLC40A1 SLFN5 SLIRP SMC2 SMIM14 SMPD3 SNCA SNRPC SNRPD1 SNRPE SNRPF SNRPG SNX3 SOCS2 SOD1 SPATS2L SPCS1 SPI1 SPINK2 SPINT2 SPNS3 SPOCK2 SPP1 SRGAP3 SRGN SRM SRP9 SRSF10 SRSF3 SSB SSBP1 SSR3 SSRP1 ST6GALNAC4 STARD3NL STING1 STK17A STK17B STOM STRBP STX7 SUB1 SUPT16H SVIL SYK SYNCRIP SYNE1 SYNE2 SYPL1 SYTL2 SYTL3 TADA3 TAGLN2 TALDO1 TAOK3 TCEAL4 TCEAL9 TCF12 TCF7 TESPA1 TEX30 TFDP2 TFRC TGFBR3 TGM2 TIGIT TIMP1 TIMP2 TIPARP TKT TLE4 TM9SF2 TMEM123 TMEM14C TMEM38B TMIGD2 TNF TNFAIP3 TNFAIP8 TNFRSF13B TNFRSF25 TNFSF10 TNFSF12 TNFSF13B TNFSF14 TNFSF9 TNNI2 TOB1 TOMM40 TOMM5 TOP1 TOP2B TOX2 TPI1 TPM2 TPM4 TPST2 TPT1 TRIB2 TSC22D3 TSPO TTC31 TUBB1 TXN TXNDC17 TXNIP TYROBP U2AF1 UBC UBE2J1 UBE2S UBE2T UBL5 UGP2 UPP1 UQCRQ UTRN VAMP8 VAV3 VEGFB VIM VPREB3 WIPF1 XCL1 XCL2 XRCC5 YBX1 YBX3 YWHAE ZBTB16 ZC3H12A ZCCHC7 ZDHHC17 ZEB2 ZFAND2A ZFP36 ZFP36L1 ZFP36L2 ZKSCAN1 ZNF22 ZNF503 ZNF683 ZNF706 ZRANB2 ZWINT
Column: 41422_2021_529_MOESM13_ESM.xlsx-DEGs_lymphoid_cell_clusters-Supplementary_Table_3_Cell_information_and_DEGs_of_10_lymphoid_cell_clusters
Caption: clusters according to the expression of curated genes (Fig. 2a, b; Supplementary information, Table S**3**)  Supplementary information, Table. S3

Genes (978): A1BG ABCG2 ABHD17A ACTG1 ADA ADGRE5 AEBP1 AFF3 AHNAK AHR AIF1 AKAP12 AKR1A1 ALDH1A1 ALDH2 ALDOC ALOX5AP ALYREF ANGPT1 ANP32B ANP32E ANXA1 AOAH AP1S2 APBB1IP APEX1 APLP2 APMAP APOBEC3G AQP3 ARHGAP10 ARHGAP11A ARID3A ARL4A ARL4C ARL5A ARPC5 ARPC5L ARPP21 ASPM ATAD2 ATAD5 ATP5F1B ATP5MC1 ATP5MF ATP5MJ ATP5MK ATP6V0C AURKA AURKB B2M B3GNT2 B4GALT1 BAHCC1 BAMBI BANF1 BANK1 BASP1 BATF BCAS1 BCL11A BCL11B BCL7A BEX3 BHLHE40 BIRC3 BIRC5 BLNK BRCA2 BRD2 BRI3 BST2 BTG1 BTK BTN3A2 BUB1 BUB1B BZW2 C12orf75 C1QTNF3 C1QTNF4 C1orf162 C1orf21 C21orf58 CA2 CACYBP CALHM6 CALM1 CALM2 CAMTA1 CAPG CARD16 CASP4 CAVIN2 CBFA2T3 CBX1 CBX3 CBX5 CCDC186 CCDC34 CCDC50 CCDC57 CCDC88A CCL20 CCL3 CCL4 CCL4L1 CCL4L2 CCL5 CCN2 CCNA2 CCNB1 CCNB1IP1 CCNB2 CCND2 CCNG1 CCNG2 CCR6 CCSAP CCT2 CCT5 CD160 CD164 CD1B CD1E CD200 CD24 CD247 CD33 CD36 CD37 CD3D CD3G CD48 CD52 CD68 CD69 CD7 CD74 CD79A CD79B CD84 CD8A CD96 CD99 CDC20 CDC42SE1 CDCA3 CDCA7 CDCA7L CDCA8 CDK1 CDK2AP1 CDK4 CDK6 CDKN1C CDKN2D CDKN3 CEBPD CEMIP2 CENPE CENPF CENPW CFAP68 CFH CFLAR CHCHD10 CIB2 CITED2 CKAP2 CKLF CKS1B CKS2 CLEC2B CLEC3B CLEC4C CLIC3 CLK1 CMBL CMC1 CMPK2 CMTM7 CNOT6L CNPY3 CNTRL COBLL1 COL4A4 COMT CORO1A CORO1C COTL1 COX7A2 COX7C COXFA4 CPNE3 CRTAM CSF2 CSF2RA CST3 CST7 CSTB CTSB CTSC CTSH CTSS CTSW CTSZ CXCL8 CXCR4 CYBA CYBB CYGB CYRIB CYTH4 CYTL1 DAB2 DAPP1 DCAF11 DCK DCTPP1 DCXR DDAH2 DDIT3 DDIT4 DDX39A DEFA6 DENND2D DENND6B DEPDC1 DERL3 DHFR DHRS4 DIPK1B DLGAP5 DLK1 DNAJA1 DNAJB1 DNAJB6 DNASE1L3 DNMT1 DNMT3B DOK2 DPYSL2 DSTN DTYMK DUSP2 DUSP4 DUSP5 DUSP6 DUT EAF2 EBF1 EBPL EEF1B2 EFHD2 EGFL7 EID1 EIF1AY EIF2AK4 EIF3A EIF3E EIF4EBP1 EMID1 EMP3 ENPP1 EOMES ERH ERP29 ESD ETS1 ETS2 ETV6 EVA1B EVI2B EXD3 EZH2 EZR FABP5 FAM107B FASLG FASN FBXO5 FBXW7 FCER1G FCGR3A FCGRT FCHSD2 FCMR FERMT2 FKBP11 FKBP1A FKBP2 FKBP3 FOSB FTL FURIN FUS FXYD5 FYB1 FYN GABARAP GADD45B GADD45G GALNT2 GALNT7 GAS6 GATA2 GATA3 GBP4 GCA GDE1 GFRA2 GIMAP1 GIMAP4 GIMAP7 GINS2 GLIPR1 GLRX GLRX5 GMNN GNAI1 GNG2 GNG7 GNLY GPR183 GPR65 GPX1 GRN GSTO1 GSTP1 GTSE1 GUCY1A1 GYPC GZMA GZMB GZMH GZMK GZMM H1-0 H1-1 H1-3 H1-4 H1-5 H2AC12 H2AC14 H2AC16 H2AC17 H2AZ1 H2BC12 H3-3B H4C3 HAUS1 HAVCR2 HBA2 HBEGF HCST HDAC2 HDDC2 HELLS HERPUD1 HES4 HHEX HILPDA HIVEP3 HLA-A HLA-B HLA-C HLA-DMA HLA-DMB HLA-DPA1 HLA-DPB1 HLA-DRA HLA-DRB1 HLA-DRB5 HLA-E HLA-F HLF HLX HMGA1 HMGA2 HMGB1 HMGB2 HMGB3 HMGN2 HMGN5 HMMR HNRNPA1 HNRNPA2B1 HNRNPAB HNRNPD HNRNPM HNRNPR HOPX HOXA10 HOXB2 HPF1 HPGD HPGDS HPN HS3ST1 HSP90AA1 HSP90AB1 HSP90B1 HSPA1A HSPA1B HSPA6 HSPB1 HSPE1 HSPH1 HUNK ID1 ID3 IDH2 IDH3A IER2 IER3 IER5 IFI16 IFITM1 IFITM2 IFITM3 IFNG IFNGR1 IFTAP IGF2BP1 IGFBP2 IGFBP4 IGFBP7 IGFLR1 IGLL1 IKZF3 IL18R1 IL18RAP IL1B IL1R1 IL2RB IL32 IL33R IL3RA IL4I1 IL7R ILF2 IMPDH2 IQGAP2 IRF1 IRF7 IRF8 ISG20 ISOC1 ISYNA1 ITGB1 ITGB2 ITM2A ITM2C ITPR2 JAG1 JAK1 JAM3 JAML JMJD6 JMY JPT1 JUN JUNB JUND JUP KCNE5 KCNK17 KIF11 KIF14 KIF15 KIF17 KIF20B KIF5B KIT KLRB1 KLRC1 KLRC2 KLRC3 KLRD1 KLRF1 KLRG1 KNL1 KPNA2 KRT81 KRT86 LAIR1 LAIR2 LAMP5 LAPTM4B LAT LAT2 LBH LBR LEF1 LEPROT LGALS9 LGMN LILRA4 LILRB4 LIMD2 LIME1 LITAF LMNB1 LMO2 LSM5 LSM7 LST1 LTA LTB LTC4S LUC7L3 LY6E LY86 LYL1 LYST MACROH2A1 MAD2L1 MAF MAFF MAGED2 MAL MAP1A MAP3K8 MAPK1 MAPKAPK2 MARCKSL1 MATK MBOAT2 MCL1 MCM4 MCM7 MDFIC MDK MECOM MEF2A MEF2C MEST METRNL MGST1 MIB2 MKI67 MLLT11 MLLT3 MMRN1 MND1 MOB2 MPEG1 MPG MPO MPP1 MRPL10 MRPL57 MT-ND1 MT-ND3 MT-ND4 MT-ND5 MT2A MTF2 MYB MYBL1 MYC MYCBP2 MYCN MYL12A MZB1 N4BP2 NAA38 NASP NCAM1 NCAPG NCOA7 NCOR2 NDUFA13 NDUFB3 NDUFC1 NDUFS5 NDUFS6 NEK6 NENF NFE2 NFIL3 NFKB1 NFKBIA NFKBIZ NHP2 NIBAN1 NIBAN3 NINJ1 NKG7 NME4 NONO NOP56 NOPCHAP1 NOTCH1 NPC2 NPR3 NPTX2 NR1D1 NR4A2 NRARP NREP NRIP1 NSD2 NUCB2 NUCKS1 NUCLEOLIN NUDT1 NUDT5 NUF2 NUSAP1 OAZ1 ODC1 OFD1 OPN3 OSBPL3 OTULIN OXNAD1 P4HA1 PA2G4 PAFAH1B3 PAG1 PAICS PAK2 PALLD PARP1 PARP8 PAX5 PCBD1 PCGF5 PCLAF PCNA PDCD4 PDE4D PEBP1 PEG10 PFN1 PHACTR2 PHF14 PHGDH PHLDA1 PIK3R1 PIP4K2A PITPNC1 PKM PLAAT4 PLAC8 PLD4 PLEK PLK1 PLP2 PLPP1 PMAIP1 PMEPA1 PNISR PNMT PNRC1 POMP PPA1 PPIA PPIB PPP1R14A PPP1R14B PPP1R15A PPP1R9A PRC1 PRDX1 PRDX2 PREX1 PRF1 PRKCB PRKDC PRL PRNP PRPS2 PRR11 PRR5 PRSS1 PRSS57 PSMA3 PSMA6 PSMB8 PSMB9 PSME2 PTCRA PTGDR2 PTGER4 PTGS2 PTMA PTP4A2 PTPN2 PTPRC PTPRCAP PTPRE PTPRS PTTG1 PVRIG PYCARD PYHIN1 RAB13 RAB18 RAB31 RABGAP1L RAG1 RAG2 RAMP1 RAN RANBP1 RAPGEF5 RASD1 RASGRP1 RASGRP2 RBBP4 RBM24 RBMX RBPJ RBX1 RCAN1 RCSD1 REEP3 REL RERE RETREG1 RGCC RGL4 RGS1 RGS10 RGS19 RGS2 RHOC RHOH RIPOR2 RNASE6 RNASEH2B RNASET2 RNF213 RORC RPA3 RPL10A RPL12 RPL14 RPL18A RPL22L1 RPL23 RPL26 RPL29 RPL3 RPL32 RPL38 RPL7 RPL7A RPL9 RPS14 RPS18 RPS2 RPS23 RPS25 RPS26 RPS3 RPS3A RPS4Y1 RPS6 RPS6KA4 RPS9 RRM1 RRM2 RUNX1 S100A10 S100A11 S100A13 S100A4 S100A6 S100B S100P S1PR4 SAMD3 SAMHD1 SAMSN1 SATB1 SCML4 SCN1B SCPEP1 SCT SEC11A SEC61B SEL1L3 SELL SERBP1 SERPINB1 SERPINB6 SERPINF1 SERPING1 SERTAD1 SET SFMBT2 SFPQ SGO2 SH2D1A SH2D2A SH3BGRL3 SIT1 SIVA1 SKA2 SKAP1 SKAP2 SLA SLA2 SLC15A4 SLC16A3 SLC29A1 SLC2A5 SLC39A3 SLC40A1 SLFN5 SLIRP SMARCB1 SMARCC1 SMC2 SMC4 SMIM14 SMIM24 SMPD3 SNCA SNRPC SNRPD1 SNRPE SNRPF SNRPG SNX3 SOCS2 SOD1 SOX4 SPATS2L SPCS1 SPI1 SPIB SPINK2 SPINT2 SPNS3 SPOCK2 SPP1 SRGAP3 SRGN SRM SRP9 SRSF10 SRSF3 SSB SSBP1 SSR3 SSRP1 ST6GALNAC4 STARD3NL STING1 STK17A STK17B STMN1 STOM STRBP STX7 SUB1 SUPT16H SVIL SYK SYNCRIP SYNE1 SYNE2 SYNGR1 SYPL1 SYTL2 SYTL3 TAGLN2 TALDO1 TAOK3 TCEAL4 TCEAL9 TCF12 TCF4 TCF7 TESPA1 TEX30 TFDP2 TGFBR3 TGM2 TIGIT TIMP1 TIMP2 TIPARP TKT TLE4 TM9SF2 TMEM123 TMEM14C TMEM38B TMIGD2 TMPO TMSB4X TNF TNFAIP3 TNFAIP8 TNFRSF13B TNFRSF25 TNFSF10 TNFSF12 TNFSF13B TNFSF14 TNFSF9 TNNI2 TOB1 TOMM40 TOMM5 TOP1 TOP2A TOP2B TOX2 TPI1 TPM2 TPM4 TPST2 TPT1 TPX2 TRIB2 TSC22D3 TSPO TTC3 TUBA1A TUBA1B TUBA1C TUBB TUBB4B TXN TXNDC17 TXNIP TYMS TYROBP U2AF1 UBC UBE2C UBE2J1 UBE2S UBE2T UBL5 UGCG UGP2 UHRF1 UPP1 UQCRQ UTRN UVRAG VAMP8 VAV3 VEGFB VIM VPREB1 VPREB3 WIPF1 XCL1 XCL2 XRCC5 YBX1 YBX3 YWHAE ZBTB16 ZC3H12A ZCCHC7 ZDHHC17 ZEB2 ZFAND2A ZFP36 ZFP36L1 ZFP36L2 ZKSCAN1 ZNF22 ZNF503 ZNF683 ZNF706 ZRANB2 ZWINT
Column: 41422_2021_529_MOESM13_ESM.xlsx-DEGs_lymphoid_cell_clusters-Unnamed_7
Caption: clusters according to the expression of curated genes (Fig. 2a, b; Supplementary information, Table S**3**)  Supplementary information, Table. S3

Paper: PMC8486758 (part 2 of 2)
